Source: Rummagene, which extracts columns of genes from supplementary tables. Genes are given as human symbols even where the study used another organism, and not in the table's order.

Genes (219): COL6A1 SELENOW ZFP36 NDUFA8 INTS3 REG1A GAK PCIF1 CMTM6 ESCO2 PCLAF PEA15 TLE5 ATP5F1E COL6A2 IMPA1 NEK6 PMPCA BRD2 LIPA ATP1B3 MYL6 PNLIPRP2 IGFBP3 MRPL41 PPIB RNH1 PSMD2 NEB RAB11FIP5 CDC123 UBE2I AP2M1 RPS3A CD96 SIN3B FTL USP22 PPM1F NRBF2 AFF1 YBX3 YWHAZ RAF1 PABPC3 GCG HMGN4 CWC25 APOH ZSCAN18 MLX ACTB ENO1 SORBS3 CD151 THOC3 C9orf78 REG4 DDOST CD44 WFS1 EIF5 ZBTB24 CLIC4 TMEM245 ACTG1 JUNB ARRDC4 PTTG1IP DLD PLEKHM2 SNX4 GAPDH SPDL1 SPARC OAT ARHGAP12 RIT1 ZNF384 VDAC2 PEX19 GFAP SLC7A8 THSD1 KRAS SFRP1 TXNIP TMBIM1 TRIP10 TEX264 RPS5 MT1E EIF3L CYP1B1 STRN4 GPSM1 EIPR1 KDM1A LRRC32 TNNC2 TMEM101 DAP ALDH1A3 TMEM41B KLF6 CHI3L2 INMT AKIRIN1 CPLX2 PSMD14 ERH HSPA8 IER2 OAZ1 PDLIM1 RBMX FBLN2 BGN SLC2A1 CRYL1 CGA TGFBI UBXN6 NCBP2 MBD2 P3H1 SOX4 DYNLL1 BSG SLC25A11 CYCS FKBP9 VAMP2 CYBRD1 GNS SNU13 COTL1 BIRC3 MYSM1 DNAJC8 DCTN4 CANX RDH11 PEBP1 CLU ZYX ESRP1 PPP1R12C MLF2 CSRNP1 DTYMK POLR2J HHLA1 TXN ACER3 RAN SRP9 ALDH7A1 TIMP3 CALM1 HNRNPK P4HB NREP PANX1 HINT1 FOS MT3 IP6K1 RPL29 PYGB DYRK2 POLD4 BEX1 NOMO1 GLUL MRGBP C1QTNF5 NOP10 BDH1 MBOAT1 TPP1 ARF1 FKBP1A FCGR3B SPINT2 EDF1 AKR1B1 BET1L RHOH HSPB1 LAPTM5 CFDP1 GPS2 HBA1 PFN4 DCAF6 SH3GL1 GAS6 SPRR3 PLGLB1 TPT1 CCDC92 ACTR1A MORF4L1 TOMM22 PLEKHB2 ANXA1 RASD1 MCFD2 CRY2 CYGB APOL1 POLR2L DNTTIP1 HPN CCND2 NFKBIA UBAP1 IL4R
Column: 1471-2164-8-2-S1.xls-Usnp_differential_pas_par_tissu-HGNC_Gene_symbol
Caption: UTR-SNPs that potentially contribute to the cancer phenotype is summarized in Table 2 (see **Additional file 1**)  Additional File 1Complete list of cancer-associated UTR-SNPs. UTR-SNPs with significantly different allele frequency in normal versus tumoral tissues (exact Fisher's test; p < 0.01). Hits are ranked by decreasing p value (see Method section). Sequences for which no annotation is available are referred to as 'NULL'. Bias intensity is given for information. Candidate positive after the multiple testing corrections are underlined. Information concerning the SNPs present on SPARC appears in bold. References appear for validated SNPs from dbSNP (last column). Ambiguity code: R = G↔A; M = C↔A; K = G↔T; Y = C↔T; S = G↔C; W = A↔T. Nucleotide sequence of the reference RNA is shown within a 10-bp interval around each SNP site. Putative cis acting elements located in the regions containing cancer-associated SNPs were identified with UTRScan (see text for details). RNAMute was used to compute distances between variant and reference alleles. Gene symbols were from HGNC (HUGO Gene Nomenclature Committee). UTR-SNPs lying on transcripts for which non-synonymous SNPs were previously identified [7] are marked in light grey (first column)  Click here for file

Paper: PMC1774567
